Paper: PMC3471931
Gene lists read by software from the paper's tables and supplementary files (Rummagene). Names were converted to human gene symbols, whatever the organism studied; row order is not kept.

Column: pone.0045086.s002.docx-0-Closest_gene
Caption: the association analyses on case status are summarized in Figure 1, and 2, and **Table S1**  50 strongest SNPs associated with adult antisocial behavior. (DOCX)  Click here for additional data file
Genes (13): VRK1, DYRK1A, STK32A, CIB1, SEMA4B, CSMD1, REEP1, BPIFB1, EMC8, PRPF31, IMMT, TTC7B, BAZ2B

Column: pone.0045086.s003.docx-0-Gene
Caption: gene-based association test aimed at finding evidence for association on a per gene basis. **Table S2**  Top 20 genes showing strongest association with adult antisocial behavior. (DOCX)  Click here for additional data file
Genes (17): POTEF, LNP1, SEMA4B, CNIH1, CPEB1, RBP7, DYRK1A, TUBA3E, GMFB, MZT2B, CCDC74B, CD36, ZBTB44, MAP1LC3C, SMPD4, VRK1, ST14

Column: pone.0045086.s004.docx-0-Gene
Caption: for antisocial phenotypes was gathered from published genetic association studies and gene expression studies. **Table S3**  Association results from the seven candidate genes previously found in antisocial phenotypes. (DOCX)  Click here for additional data file
Genes (6): DRD4, C1QTNF7, COMT, SLC6A3, MAOA, DRD2
